Paper: PMC10637924
Gene lists read by software from the paper's tables and supplementary files (Rummagene). Names were converted to human gene symbols, whatever the organism studied; row order is not kept.

Column: mmc2.xlsx-S1_Immune_Cell_Markers-Unnamed_2
Caption: identity, pDC mRNA expression profiles were compared to a public immune cell marker dataset37 (**Table S1**)  Table S1. Immune cell markers
Genes (19): CD14, CD19, CD2, CD27, CD4, CD63, CD68, CD8A, CEACAM8, ENPP3, IFIT1, IL3RA, ITGA2B, ITGAM, ITGAX, KIT, NCAM1, PECAM1, PTPRC

Column: mmc2.xlsx-S1_Immune_Cell_Markers-Unnamed_3
Caption: identity, pDC mRNA expression profiles were compared to a public immune cell marker dataset37 (**Table S1**)  Table S1. Immune cell markers
Genes (14): CCR3, CD163, CD1C, CD2, CD27, CD33, CD34, CD3D, ENPP3, FUT4, GYPA, IFIT2, ITGAM, NCAM1

Column: mmc2.xlsx-S1_Immune_Cell_Markers-Unnamed_4
Caption: identity, pDC mRNA expression profiles were compared to a public immune cell marker dataset37 (**Table S1**)  Table S1. Immune cell markers
Genes (17): CD14, CD2, CD24, CD38, CD3D, CD3E, CD44, CD68, CLEC4C, FUT4, IFIT3, IL3RA, ITGAM, ITGB3, KDR, RUVBL1, THBD

Column: mmc2.xlsx-S1_Immune_Cell_Markers-Unnamed_5
Caption: identity, pDC mRNA expression profiles were compared to a public immune cell marker dataset37 (**Table S1**)  Table S1. Immune cell markers
Genes (19): CD24, CD38, CD3E, CD3G, CD63, CD68, CDH5, CLC, IFIT5, IL5RA, ITGAM, KIT, KLRD1, NRP1, NT5E, PECAM1, PTPRC, TFRC, XCR1

Column: mmc2.xlsx-S1_Immune_Cell_Markers-Unnamed_6
Caption: identity, pDC mRNA expression profiles were compared to a public immune cell marker dataset37 (**Table S1**)  Table S1. Immune cell markers
Genes (19): BTLA, CD24, CD247, CD33, CD3G, CEACAM8, CXCL8, FOLR1, FUT4, GZMB, ISG15, KLRD1, MRC1, MS4A3, PAX5, PPBP, PROM1, PTPRC, SLC18A2

Column: mmc2.xlsx-S1_Immune_Cell_Markers-Unnamed_7
Caption: identity, pDC mRNA expression profiles were compared to a public immune cell marker dataset37 (**Table S1**)  Table S1. Immune cell markers
Genes (20): CCL3, CD247, CD33, CD36, CD3D, CD80, CLEC9A, FCGR3B, IL3RA, ITGAM, ITGAX, ITGB1, JCHAIN, MS4A1, PAX5, PDPN, PF4, SIGLEC8, TCN1, VPREB3

Column: mmc2.xlsx-S1_Immune_Cell_Markers-Unnamed_8
Caption: identity, pDC mRNA expression profiles were compared to a public immune cell marker dataset37 (**Table S1**)  Table S1. Immune cell markers
Genes (18): CCL4, CD38, CD3E, CD86, CLC, CPA3, CX3CR1, GNG11, IL3RA, ITGA4, ITGAX, KLRB1, MNDA, MS4A1, PTPRC, SERPINF1, TEK, VPREB3

Column: mmc2.xlsx-S1_Immune_Cell_Markers-Unnamed_9
Caption: identity, pDC mRNA expression profiles were compared to a public immune cell marker dataset37 (**Table S1**)  Table S1. Immune cell markers
Genes (19): CAVIN2, CCL3L3, CD33, CD38, CD3G, CD79A, CXCR2, FCER1A, FLT1, FUT4, GATA1, HBB, HDC, IL3RA, ITM2C, NANOG, PAX5, PTPRC, SELL

Column: mmc2.xlsx-S1_Immune_Cell_Markers-Unnamed_10
Caption: identity, pDC mRNA expression profiles were compared to a public immune cell marker dataset37 (**Table S1**)  Table S1. Immune cell markers
Genes (23): CD24, CD247, CD27, CD3D, CD69, CD79A, CEBPE, CLU, DNTT, FCGR1A, FUT4, GATA2, GYPA, IRF7, KIT, MPO, PAX5, RSAD2, S100A9, SELL, SOX2, TPSD1, VCAM1

Column: mmc2.xlsx-S1_Immune_Cell_Markers-Unnamed_11
Caption: identity, pDC mRNA expression profiles were compared to a public immune cell marker dataset37 (**Table S1**)  Table S1. Immune cell markers
Genes (21): CCL18, CD24, CD27, CD38, CD3D, CD3E, DEPP1, ELANE, HBD, HPGDS, IL7R, ITGA2B, MS4A2, MZB1, NKG7, NSMCE1, OASL, PROM1, PTPRC, S100A8, SEMG1

Column: mmc2.xlsx-S1_Immune_Cell_Markers-Unnamed_12
Caption: identity, pDC mRNA expression profiles were compared to a public immune cell marker dataset37 (**Table S1**)  Table S1. Immune cell markers
Genes (21): ALCAM, ALOX15, CA1, CD38, CD3E, CD3G, CD79A, CLEC9A, CSF1R, CXCL10, FOXP3, IL2RB, IL4, IL7R, ITGAM, MPL, PCDH9, PRTN3, VPREB1, VWF, ZFAT

Column: mmc2.xlsx-S1_Immune_Cell_Markers-Unnamed_13
Caption: identity, pDC mRNA expression profiles were compared to a public immune cell marker dataset37 (**Table S1**)  Table S1. Immune cell markers
Genes (20): ACSM3, ARPP21, CCL23, CCR7, CD247, CD3G, CD79A, ENG, FOXP3, GCSAML, IDO1, IL5RA, IRF8, ISG15, ITGAX, JCHAIN, KLRB1, KLRK1, MCAM, MPO

Column: mmc2.xlsx-S1_Immune_Cell_Markers-Unnamed_14
Caption: identity, pDC mRNA expression profiles were compared to a public immune cell marker dataset37 (**Table S1**)  Table S1. Immune cell markers
Genes (18): ANPEP, AZU1, CCDC191, CCR7, CD247, CD99, CEACAM8, FTL, GATA2, GZMB, ISG20, JCHAIN, MCAM, NRP1, PECAM1, PRSS41, PTPRC, SSR4

Column: mmc2.xlsx-S1_Immune_Cell_Markers-Unnamed_15
Caption: identity, pDC mRNA expression profiles were compared to a public immune cell marker dataset37 (**Table S1**)  Table S1. Immune cell markers
Genes (18): CCR6, CD14, CD69, CD8A, CEACAM8, FKBP11, GZMA, ICAM1, IGLL1, LILRB2, LYZ, PRSS33, PTPRC, SERPINF1, SSR4, TCL1A, TPSAB1, VCAN

Column: mmc2.xlsx-S1_Immune_Cell_Markers-Unnamed_16
Caption: identity, pDC mRNA expression profiles were compared to a public immune cell marker dataset37 (**Table S1**)  Table S1. Immune cell markers
Genes (19): AIF1, CCR6, CD79B, CD8A, CD8B, CD9, FCGR3A, FKBP11, FLT4, GZMM, IL1B, ITGAM, MRC1, NKG7, S100A12, S100A8, SEC11C, TCF4, THBS4

Column: mmc2.xlsx-S1_Immune_Cell_Markers-Unnamed_17
Caption: identity, pDC mRNA expression profiles were compared to a public immune cell marker dataset37 (**Table S1**)  Table S1. Immune cell markers
Genes (21): BCL11A, CCR6, CD44, CD79B, CD8B, CDKN1C, CXCL8, DERL3, FCGR3A, FOXI1, IL2RB, ITGAM, KIT, MSR1, S100A8, S100A9, SEC11C, SELE, SERPINA1, TCL1A, TNFRSF8

Column: mmc2.xlsx-S1_Immune_Cell_Markers-Unnamed_18
Caption: identity, pDC mRNA expression profiles were compared to a public immune cell marker dataset37 (**Table S1**)  Table S1. Immune cell markers
Genes (19): CCR6, CD6, CD69, CLNK, DERL3, GCA, GNLY, IGLL5, ITGAM, KDR, KLRK1, LILRA4, LST1, PI3, PRDX4, S100A8, S100A9, TCL1A, TNFRSF8

Column: mmc2.xlsx-S1_Immune_Cell_Markers-Unnamed_19
Caption: identity, pDC mRNA expression profiles were compared to a public immune cell marker dataset37 (**Table S1**)  Table S1. Immune cell markers
Genes (19): AVP, CD6, CD9, CHI3L1, COX6A2, CST3, CTLA4, CXCL8, DERL3, FCER1G, GZMB, HLA-DQA1, IGLL5, ITGAM, PF4, PRDX4, S100A9, TNFRSF8, XCR1

Column: mmc2.xlsx-S1_Immune_Cell_Markers-Unnamed_20
Caption: identity, pDC mRNA expression profiles were compared to a public immune cell marker dataset37 (**Table S1**)  Table S1. Immune cell markers
Genes (18): ANXA3, AVP, C1QC, CD6, CD79B, CLEC4C, CRHBP, CTLA4, GZMA, HLA-DQA1, HLA-DQB1, IGLL5, IL2RA, LYZ, MS4A7, SLAMF8, TNFRSF8, ZMAT4

Column: mmc2.xlsx-S1_Immune_Cell_Markers-Unnamed_21
Caption: identity, pDC mRNA expression profiles were compared to a public immune cell marker dataset37 (**Table S1**)  Table S1. Immune cell markers
Genes (17): ALDH1A1, CCR3, CD59, CD6, CD79B, CRHBP, CST3, CTLA4, CXCL1, GZMB, GZMM, HLA-DQB1, IL2RA, KIR2DL4, RHOC, SLC15A4, TCL1A

Column: mmc2.xlsx-S1_Immune_Cell_Markers-Unnamed_22
Caption: identity, pDC mRNA expression profiles were compared to a public immune cell marker dataset37 (**Table S1**)  Table S1. Immune cell markers
Genes (18): ALDH1A1, ANPEP, BLNK, CD6, COX6A2, CTLA4, FCGR3A, GNLY, GZMB, IGLL5, IL2RA, NKG7, PTPRC, S100A8, STMN1, TCL1A, TGM3, VPREB3

Column: mmc2.xlsx-S1_Immune_Cell_Markers-Unnamed_23
Caption: identity, pDC mRNA expression profiles were compared to a public immune cell marker dataset37 (**Table S1**)  Table S1. Immune cell markers
Genes (13): BTNL3, CD38, COX6A2, CTLA4, GZMB, HLA-DQA1, IGLL5, IL2RA, ITGAX, PTPRC, S100A9, SELL, ZMAT4

Column: mmc2.xlsx-S1_Immune_Cell_Markers-Unnamed_24
Caption: identity, pDC mRNA expression profiles were compared to a public immune cell marker dataset37 (**Table S1**)  Table S1. Immune cell markers
Genes (13): C4BPA, CCR3, CCR7, CST3, GZMB, HLA-DQA1, HLA-DQB1, IL2RA, KIR2DL4, PTPRC, SELL, THY1, ZMAT4

Column: mmc2.xlsx-S1_Immune_Cell_Markers-Unnamed_25
Caption: identity, pDC mRNA expression profiles were compared to a public immune cell marker dataset37 (**Table S1**)  Table S1. Immune cell markers
Genes (10): C1QC, CCR7, CD24, CD69, GZMB, HLA-DQB1, KIR2DL4, MMP9, PTPRC, SELL

Column: mmc2.xlsx-S1_Immune_Cell_Markers-Unnamed_27
Caption: identity, pDC mRNA expression profiles were compared to a public immune cell marker dataset37 (**Table S1**)  Table S1. Immune cell markers
Genes (6): BPI, CCR7, CD38, GNLY, SPN, VPREB3
